Paper: PMC12799613
Gene lists read by software from the paper's tables and supplementary files (Rummagene). Names were converted to human gene symbols, whatever the organism studied; row order is not kept.

Column: 12276_2025_Article_1588.nxml-Table_3-Channel_gene
Genes (5): TRPM1, TRPM3, TRPM4, TRPM6, TRPV4
